Paper: PMC8653634
Gene lists read by software from the paper's tables and supplementary files (Rummagene). Names were converted to human gene symbols, whatever the organism studied; row order is not kept.

Column: ciaa1843_suppl_supplementary_material.docx-6-Biomarker
Caption: X-ray, and no detectable bacterial infection. We analyzed our case definitions against ALMANACH criteria (**Supplementary Material**)  Click here for additional data file
Genes (201): HSD17B1, KAT6A, XPNPEP1, HGF, GFRA3, PAPPA, IL1R1, TNFRSF25, DAPK2, BIRC7, RPS7, HDGFL2, SFTPD, NTRK2, LCN2, NOTCH3, PIK3CG, ADCYAP1, HAPLN1, ETHE1, SMPDL3A, PRSS2, TNFRSF1A, OMD, IGFBP2, RBM39, LCMT1, AGT, NOTCH1, GRK2, TNFRSF21, RGMB, JAK2, RETN, APOD, CDH5, PLA2G2A, CHL1, LBP, CCN4, CAST, CDH3, ERBB2, H2AZ1, CCL13, DPT, PGD, RSPO2, CST7, SIRT2, SPINT1, IL17D, TFPI, SERPINC1, CXCL12, FCN2, STK17B, CFHR5, SERPINA4, BPI, DKKL1, CSF3, EPO, MRC2, FABP5, UNC5C, EPHB6, PDE2A, IFNL2, SERPINA5, TIMP1, LEP, BCAN, ANGPTL4, LILRB2, CX3CL1, GSN, CDON, TPSB2, THBS4, EPHB2, CD109, CRIPTO, HMGB1, CCL19, S100A9, KLKB1, CXCL1, MAPK1, NCAM1, L1CAM, F9, VEGFA, MET, PGLYRP1, PRSS1, CCL27, PDCD1LG2, NRXN1, LTF, PDE11A, FGF12, SERPINE1, RB1, SHBG, CKM, MMEL1, MATN3, EPHA2, IL6, SLPI, CASP10, CCL3, IL18R1, SERPINA1, EFNA5, MMP17, KLK14, CADM1, ALPL, MST1R, CCL7, AHSG, ACAN, ZAP70, EPHA5, ITIH4, HSPA8, NTN4, CRISP3, CNTN2, PPID, DSG2, PLXNC1, SERPING1, CA6, ICOSLG, CCL20, LRIG3, KLK7, RTN4, ANP32B, MPO, AFM, OCIAD1, LSAMP, ANGPT2, CCL14, HP, IMPDH1, FGFR1, CNTN4, WIF1, DKK3, LPO, F10, CNTFR, FLT3, CTF1, PRKCD, CNTN1, H1-2, FSTL3, ESD, SAA1, PRTN3, FGF23, PECAM1, CTSG, IL33R, SLITRK5, KLK8, CHIT1, PRKCZ, EPHA1, PPP3R1, NTRK3, CXCL13, ROR1, GFRA1, LRP8, CCL23, MAPK14, CCL3L1, REN, SLAMF7, SHH, MAPKAPK3, CCL18, UNC5D, SEMA3A, KIT, IL22RA1, CD200, IGFBP3, STC1, TOP1, HAMP, MRC1, ALCAM, MDM2

Column: ciaa1843_suppl_supplementary_material.docx-7-Biomarker
Caption: X-ray, and no detectable bacterial infection. We analyzed our case definitions against ALMANACH criteria (**Supplementary Material**)  Click here for additional data file
Genes (133): MPO, IFNL2, CX3CL1, HSD17B1, CNTN1, PLA2G2A, FGF17, GZMA, SERPINA1, PAPPA, CAT, ERBB2, PIK3CG, HS6ST1, REN, IL18RAP, PTPN11, F9, CD48, IL6, HPX, HSPA8, PDE11A, CXCL13, CRIPTO, MST1R, ETHE1, CCL23, SEMA3A, TXNDC12, CD36, ZAP70, KYNU, MMP12, CCL28, F10, CCL7, CCL27, CSF1R, FGF18, FCN2, MATN3, TFPI, PDCD1LG2, CAPG, SPON1, HINT1, PTPN6, FGFR1, HGF, AFM, PGLYRP1, C2, GZMB, ESD, HP, PRKCD, LRP8, JAK2, PRSS3, ALPL, SLPI, EPHA5, MDH1, MMP7, CCL14, TGFB3, EHMT2, BIRC7, HAMP, PROS1, LTF, ITIH4, BIRC5, CXCL12, CDH5, IL33R, IL18R1, OCIAD1, CXCL6, CD274, S100A9, ABL1, IGFBP3, GFRA1, NAGK, CTF1, IL17A, CCL19, IGFBP2, KIT, AMH, IL37, MMP8, RB1, CHIT1, PRDX6, CCL3, CCL21, CST7, ADAMTS15, CFHR5, NXPH1, PRSS1, B2M, CAMK1D, ECE1, PLXNC1, PRSS2, SPINT1, SAA1, CCL3L1, VEGFA, NTN4, FABP5, AHSG, ANP32B, SERPINA4, VCAM1, LAG3, LDHB, H1-2, APCS, MRC2, OSM, PON1, GSN, CSF3, LCN2, RETN, XPNPEP1, ANGPT2, SHBG
